Paper: PMC7350623
Gene lists read by software from the paper's tables and supplementary files (Rummagene). Names were converted to human gene symbols, whatever the organism studied; row order is not kept.

Column: 40478_2020_Article_984.nxml--Unnamed_2
Caption: genes, we finally selected candidate marker genes for each group as presented in Table **1**  Marker genes selected for identification of the four new CNS categories of tumorsGeneBCOREMX1PRDM6RTN4RL1SHISA8MNX1MMP15BEND2MUM1SHOXAPCDD1LRBP4PRRX2FAM3BECHS1FOXR2DNAH2SOX10FAM163AMYO1DCES1SCARA5CAMK1GSHC4ETV4
Genes (24): MYO1D, PRRX2, SHC4, CAMK1G, CES1, RBP4, APCDD1L, FAM3B, EMX1, BCOR, SHISA8, RTN4RL1, FAM163A, PRDM6, MNX1, BEND2, DNAH2, ETV4, FOXR2, SOX10, MMP15, SHOX, SCARA5, ECHS1
